Paper: PMC8964691 (part 2 of 3)
Source: Rummagene, which extracts columns of genes from supplementary tables. Genes are given as human symbols even where the study used another organism, and not in the table's order.

Column: 41398_2022_1898_MOESM3_ESM.xlsx-ASD_organoid_day_31_DEGs-Note_this_table_is_from_Mariani_et_al_study_Cell_2015_doi_10_1016_j_cell_2015_06_034
Caption: ASD risk in humans, we generated hFOs from two normal hiPSC lines (U1M, male; U**2**)  Supplementary Table 2
Genes (1753): DLX1 CSRNP3 DPF3 NR4A1 MYLK NPTXR SCN3A ITGB8 HOXB7 NOS1 DNAJB5 CHRM1 DSG3 NFKBIA SLC19A3 KCNJ9 POGLUT3 CRIP2 MXRA5 TOX3 RNF186 DLK1 CNGA3 B4GALNT1 HNF1B ELAPOR1 B3GALT1 SEZ6L ERLIN1 PPP1R16B ELF3 GPR179 GBP4 ART3 CNPY1 UGT1A9 RADX LRRC20 HPCAL1 NKAIN1 HAND1 ETS2 SLC6A5 SVOP ARSL HOXD1 SLC27A6 ISX SLC1A2 ALOX12B EMILIN2 RIPK3 MT1E TINAGL1 CD63 GNAO1 ATP8A2 LY6H EHD2 KDELR3 CPXM2 CRHR2 GRIA1 ECE2 YAP1 MYT1 DENND2D ASTN1 NFIA CYP8B1 GALNT6 BMP1 DCT RASSF2 YIPF2 ASGR2 MCF2L GPR176 NCMAP MUC2 SELENOP COBLL1 RNASE4 IL1B ENHO FLNB DACH2 CPED1 MPZL3 CHRDL1 CPZ GPX2 RAB34 CTSZ KCNA4 NUDT10 PRR15L IL4R HIVEP3 RGL3 FRMD5 VSTM2B ENPEP PXDC1 HOXA10 SRGN IL33R MLC1 GBP3 PPP1R14C HDAC9 CSRP1 PLIN2 CGNL1 CRMP1 ELF1 CRYBG2 ADGRG6 UPK1B CTDSP1 CTSE HTATIP2 TNFRSF12A PON3 MYO1E SCG5 TMEM255A POU3F1 EXOG RFX6 HOXD10 PARP14 GPC2 FGA NOVA2 RFLNB KCNK1 SNN BNIP5 MMP2 NOCT SCN2A SOX5 ARPC1B CMTM6 CREB3L3 CEACAM6 RGS7 CORO6 EFR3B LRG1 ZNF185 DAB1 STMN2 AGTR1 GFAP PRLR TM4SF18 APOL6 TMPRSS2 COXFA4L2 LRRTM3 BARHL1 NHLH1 TRIM34 GATM PTGES SLC9A1 PLA2G2A CACNB4 KRT23 DUOXA2 SERINC5 GPM6A CD74 CSPG5 EHF CCDC88A BEND4 RAMP1 SMTNL2 UGT1A4 SUCLG2 SLC16A5 CRB1 GASK1B SOAT2 TRIM6-TRIM34 APOBEC3C MICAL2 MAP2 AGBL1 DSC2 DNAJC15 PRTG MOGAT3 TNFRSF11B ONECUT2 LY6E TENM2 SULT1E1 SLC5A7 MPPED2 TMEM229B TSPOAP1 KDR CYRIA PITX2 UGT1A10 TMSB15A ATP8A1 CCDC184 SBK1 NCAN C3orf52 SOX2 MAGI2 FOSL2 SH2D4A RHOD WDR87 C1QTNF6 FAM78B KRT19 VEGFD BSN CELF6 SOX7 LHX1 FER1L6 CCDC177 CD68 TMEM132E RGS17 ITPRID2 KRT17 FST RALYL POU2F2 SLAIN1 STMN4 SCTR TBX5 MANBA LGALS3 DNAI1 DSCAML1 ZNF385D TRIM9 EPHA4 ANKS1B HES5 CYP2D6 DMTN SLC2A1 GALNT3 TRIM71 PLCH2 MKNK2 GPR137C GLB1L3 TRIM31 HSPB6 CENPP PTHLH AXL DCLK3 CLGN NRSN1 HPCAL4 ABCC9 GPR87 PTPN5 ALDH1A1 C6orf132 OLFM4 CTSB PCP4L1 GCNT3 OSBPL10 RNF144B TENM1 KIAA0040 FAT4 LIPH FOXA2 FAM163A PAPSS2 GJB1 CSGALNACT1 THBS1 CGREF1 ST8SIA3 SRRM3 VTCN1 ERAP1 PTPRN2 LMAN1 SEMA4B SHROOM1 ARPP21 MYL12A DPYSL3 NFKB2 MARVELD3 KCNQ3 MYL12B ST18 HMX1 IYD NAP1L3 GCSAML FAM89A COL23A1 ARHGAP33 TIMP1 ATP1A3 GRHL2 SGIP1 ADARB2 OAS3 TSPAN7 ITGB5 PPFIA2 PPP4R4 UGT2B7 ZC3H12A NR3C1 OCLN ZC4H2 USP44 AMPH GAL3ST4 EEF1A2 LRRC7 TMEM145 SERPINB1 CDC50B POLD4 CDH3 NTRK3 RIIAD1 CACNA1A HOXA9 GBP2 TMPRSS4 MKRN3 SYNE2 ELAVL3 LYZ CIDEC EPS8L2 GALNT9 NPAS3 OAS1 CACNG5 COL12A1 CLVS2 IER5L CAPG CUX2 AFF2 EFEMP1 STARD10 PCNX2 FBXO41 NOS1AP CDX1 CYP26A1 MEP1A RUNX1 NEUROD6 APOC3 GALNT17 CALY CDH18 ZBTB38 KIF5A NECAB2 SEL1L3 CELF3 ACSL6 CTNND2 CELSR2 P2RX4 TBX4 SHF TRDMT1 A1CF NRXN3 TMEM196 CLIC5 RIMS1 AHNAK2 CLDN11 NPTX1 S100P S100A1 ADGRF4 S100A9 MDGA2 AOX1 GPM6B SHISA7 KYNU TMEM51 PHGR1 UGT3A1 RAB25 CSRNP1 TP63 GPR141 ETV1 NRG3 MATN2 IQCJ HOXD11 DNAH11 IGSF9 LRRC4C FUCA2 MEIG1 GATA3 AGTR2 JPH4 SH3D19 PKP2 RGS16 MMP28 TRIM38 NTM SLC7A14 ELL2 ICAM1 CLDN4 KCNK10 MAPRE3 MAPT FOXO4 CHST2 CIB1 ENPP6 FSTL5 CASP4 KIF5C NPC1L1 RTKN NEUROD2 HOXB9 TAPBP HS6ST2 EPN3 CCDC69 SNAP91 POU3F2 TMEM176B CMYA5 CMTM7 NAV3 GDAP1L1 DGKB GOLGA7B NR2F6 STOX2 ZMAT1 RGMB VILL KCNIP2 VWA1 NR1H4 SLC17A6 TRIM40 SLC35F2 MT2A COX6B2 NDFIP2 BIRC3 SLC2A14 BMPER ARK2C VAMP3 EPS8L1 SLC6A17 UGT2B15 ENPP1 CEND1 AMOT CNR1 KCND3 PADI2 SLC35F4 GSDMD KCNU1 DSP SPTSSB LLGL2 HAPLN2 KRT8 NFASC CEACAM1 PRDM13 IL18R1 KIRREL3 ZNF25 ALDH1A3 MYO1D BCL11B SLIT1 VIL1 LTBR KRTAP5-4 FURIN CBLC SYTL1 SORCS3 SH2D4B L1CAM MLPH SPOPL ANXA13 DISP2 WNT7A MAPK8IP1 MDGA1 GP2 FAM47E ZNF165 NEU1 ADAM18 CDH4 PLA2G4F SLC4A8 AGPAT2 GABRG3 REEP1 RNF157 CXCL12 GNG3 GABRD S100A10 ELAVL2 CCDC80 DUSP2 SCAMP5 CPNE7 SOWAHB DOK5 GPR88 ITGB4 SLC8A2 IFITM2 LYPD3 GRM5 INPP5D CAMK2N2 DMRTA2 ZNF536 ANO5 TMOD2 CELF4 TRIM2 TTBK1 FOXG1 CMKLR1 PDP1 EREG B3GAT2 GRIN1 C22orf42 CASP10 EML6 MGAT5B TREM1 FEZ1 AGR3 ISG20 MMP1 KIF13B COL2A1 CHCHD2 PLBD1 FGB KRT7 INHBA ADAMTS19 CREB5 TPPP UGT2A3 CDKN2D SOX21 RASGRP2 PURG DNER ESR2 GP1BB RASSF6 DNAH10 DLGAP3 ARHGAP19 RBPMS AFP RGS6 SLC29A4 CRISPLD1 ADAMTS6 MYO5B HGFAC UGT1A6 NEUROG2 TCF21 ELAVL4 MAP6 HNMT EGR2 EZR FTL UPP1 ANXA3 SYTL5 ELOVL2 UGT1A3 SPATA13 GRID1 SYT13 C11orf87 FHL1 FAM124A PHYHIP FEZF1 GPR12 MYO1C AP3B2 SLITRK5 CEP15 TMEM132C LIMA1 PDGFRB UNC5A SLC26A2 IL13RA1 IFI16 PAK5 SLC30A3 DPYSL5 ITGA2 CARD11 CDK5R2 GAP43 FAM171B ANXA2 RNF128 CFTR CRHR1 ST8SIA2 CRABP1 PDE2A SP6 SLC35D2 PLEKHG6 WDR17 GPR50 SULT4A1 SCRT2 IL10RA SLC8A3 SLC15A4 KCNE4 CDH17 IQGAP1 BTG2 JAKMIP3 FOXO6 PGM2L1 PCSK2 CD55 RFPL1 RREB1 MUC13 GABRB2 TNC XBP1 CHRM2 RAB17 ANKS4B DIPK2A C1QL1 TM4SF4 B4GALT1 VWA5B2 CYP27A1 KCNJ2 ADGRB1 FABP1 FOS TMPRSS13 SLCO2B1 STS GAD2 UNC93A SERPINB10 APOA2 ADCYAP1R1 GCNT1 SGCZ EMILIN1 SCN3B ANKFN1 CCN1 PPL GPR78 ASB4 GATA6 ARHGAP42 SOX17 IL1R1 ZFP36 PNKD RTN4RL2 MSX2 PDE4A FXYD3 SDC1 ARHGAP27 PRR15 CACNG7 NRG2 CEACAM7 FABP7 ARAP2 HACL2 F2 EPCAM PHACTR1 IFITM1 SLC2A8 RFPL2 CACNB1 RIC3 TMPRSS15 GABRB1 GHRHR SLC32A1 MAGT1 SFN YPEL1 CHL1 TMBIM1 SHANK1 CD9 IL2RG EGR1 GLI3 LYST BEX1 OSBPL6 KCNN3 CYSLTR2 MAST1 CD164 SLC12A2 MRPS26 SOX3 LFNG ATCAY OLFML3 PRRG4 NFKBIZ RCAN2 SPOCK1 ADD2 SLC17A7 AKAP6 SLITRK1 DMKN HOXC6 ALX1 ERRFI1 PACSIN1 NYAP1 SPATA46 SLC44A4 EPAS1 SHISA3 MYO7B RASGRF1 PAIP2B RGMA MARVELD1 FOXO1 SPINT1 CELF2 CHRNA4 APOC1 PON1 CXCL3 CNNM1 ARID3A TRIM46 FRK FHIP1A FAM184B GRIA2 HSD17B6 NKAIN3 ERBB4 SCGN SCEL PPM1E KCNIP1 SHISA6 CACNG8 CHST10 DUSP26 PRMT8 HHLA2 HOXB6 MMP7 EHD4 P2RX3 ACE2 RAB6B MEGF9 XKR4 MPPED1 CDCP1 CEACAM5 NEXMIF MUC16 NECAP1 ELOVL7 NALF2 RGCC ATP2B2 DOCK9 TMEM229A ZG16 SGMS2 ANO6 GATA5 SLC30A2 CXCL16 USP53 KAZALD1 CXCL5 ANG SACK1B RORA CLIC1 SACK1E OPN5 SLC24A2 RAB3C LRRC10B C20orf203 CNKSR2 CTNNA2 DPEP1 MAN2A1 CENPF CLDN7 SCUBE3 PRKCG C2CD4B SACK1F FBXL16 KCNA3 NDRG4 NRCAM MACC1 CNTN1 GRHL1 GPRIN1 SLK DCX MYRF DUSP5 HSD11B1L TENT5A TOX2 TMEM144 IL1A CAPN8 HSPB7 FABP2 MX1 NPY5R FOXA3 FAIM2 MMD2 PARVA ARSF GRIK3 GABRB3 YBX3 CYB5R2 ADGRV1 KCNA6 CST3 PKP3 ESRP1 UBE2Q2 VGLL3 PODXL2 B3GAT1 HSPB2 TMPRSS11E TMEM141 IFIH1 CCDC85A SOX1 S100A6 GUCY2C LONRF2 RUNDC3B MTCL3 TMCC2 GNG7 PIM3 KCNH4 RAB3A CLDN23 UNC79 MLANA MELTF HLA-E BST2 ADGRB3 THSD1 SNCB ALK SPINT2 CYP19A1 TNFAIP3 UNC13A FCGBP CARD10 FSIP2 BICDL2 CLRN3 ARHGDIB LRP2 CDK18 FCHO1 PHACTR2 ITPKB POF1B C1orf210 DPP4 ARHGAP10 EPHA10 CTIF ATP10B NOVA1 SP100 PPP1R1A LHFPL4 PLAC8 PRKCH APC2 GRIA3 DIRAS2 KCNH3 CHMP4C DSCAM ADGRD2 TMEM37 AHNAK SIGLEC1 UGT1A5 OSMR SERPINF2 CCDC152 PLAUR STAC2 STH BCL11A WDR47 SYNGR2 NRAP TRIM56 JUNB SEZ6 TFCP2L1 FEZF2 KIF21B HLF ADCY1 PPARG RBP4 BMP5 APBA1 OTX1 DSG2 ERC2 CGN CLDN6 MME MMP17 CACNA1I EPS8L3 INHA CYP11A1 OTOF KIAA0408 LCN15 PAX6 PRSS8 MTSS1 MFAP4 LAMC2 SAT1 TLCD3B CDH1 BRSK2 EVA1B PRSS1 GABRA4 CEP72 BARHL2 BAALC PAX2 GAREM2 BSPRY SLC44A3 TRIM55 SERPINB9 FAT3 CRHBP TSPAN12 PNMA2 LIX1 APOL4 GPR27 RORB DGKI TMEM59L ZFR2 NR5A2 C1GALT1 SYBU ELFN2 ATP2B3 GLMP PDLIM1 SLC17A9 TLCD1 TBX2 ANKRD29 HCN4 GABRA5 GNRH2 SH3GL2 NCAM1 MAL2 CHRNB2 TMEM74 RTL9 COXFA4L3 FXYD5 GPRC5B TBR1 UPP2 SH2D3A NALCN HSPB1 JAKMIP1 PTGS2 CD2AP TJP2 ATF3 ERO1A HGD GLT1D1 HAND2 SLC39A5 FGF13 ASIC1 RNF43 SOCS3 FZD5 PREX2 LHX2 SHH KLHL32 CFB SLC17A5 RAB11FIP1 CORO2B PHYHIPL ITPRIPL2 TRIM67 CHST1 STUM SVEP1 TSPO SIX3 DRAXIN S100A14 PLSCR1 ST6GAL2 BHLHE22 ITGB6 CGA ANXA1 GNAZ ADGRA1 GSN EOMES NEGR1 SLC26A3 HCN3 EMP2 MYH14 ZSWIM5 LRP8 ABLIM2 AKAP7 TFF1 ALPK3 JADE2 GRM3 ATRNL1 GLYATL2 CLDN3 ADGRG7 RIMS4 NYAP2 KCNT2 PAPPA2 ULBP2 CTHRC1 FLT1 PID1 SEMA5B TMEM132B CYP2S1 TAGLN3 LRRN4 PCK1 OGN PLOD2 DDX60 SMPD3 PDK4 DAPL1 WSCD1 SLC24A4 SHISAL1 TTC9B IHH FZD3 ZBTB18 TMEM45A CYP46A1 SRCIN1 TMEM125 ARHGAP36 NPNT SYT3 PLCXD2 CTNNA3 AGR2 MAN1A1 PCSK1N LRTM2 BCL3 RIMBP2 SOX11 SLC6A20 GRB7 DTX3L RSPH14 FA2H FAM107B PARD3B INSM1 SEL1L2 NOL4 DKK1 MNMIP1 IQCF1 CYP3A4 S100A16 ARC HPN STXBP2 OC90 TMEM176A CP RIPOR2 AMBN CAMKV SERPINB2 FGL1 SMAP1 CACNA1E LHX9 SLC39A1 JAML RBM47 BEX2 F11R TUBB2B PLEKHG3 PSD4 TMEM163 KIF3C HEPACAM2 FAM234B ERBB3 HNF4A APOBEC3D MASP1 C1orf116 SPTBN4 GPX8 GABRP CD59 RGS9 SCRT1 DCC BACH2 MYO5A SDC4 SGSM1 WNT10A SP8 APOB MARVELD2 LMO7 THRB VSTM2A ZC3HAV1 TM4SF1 JPH2 KANK4 KDF1 VTN CAVIN3 CDH13 ANK1 SCN1A CXCL2 ZDHHC19 GRID2 RASGRP1 TNNT2 ELOVL1 S100A11 FZD6 MDK FXYD7 ITPKA EPHA1 TRIM15 CSF3R CDS1 PTPRO RHOV SYT5 TES NRXN1 ATP6V0E2 STOM KCNJ8 PRSS22 ADGRE3 MET TDP2 WNT6 DIO2 SUSD4 TMTC1 HTRA3 SLC2A10 NRXN2 HABP2 TUBA1A F2RL1 FAM131B RELL2 LMO2 HAVCR1 FERMT1 TMEM92 CARMIL3 JAKMIP2 UNC80 PTPRZ1 MPZL2 AGAP2 SERPINA1 NKAIN2 CAMK2A DIRAS1 TCIM EFNA1 CACNA2D1 MBNL3 ARL4D CAST HSPB8 CHDH PSD2 DLGAP2 TRIM6 NPPB RGS8 GALNT8 TMEM121B CADM2 CPVL RARRES1 TFPI2 GNG4 TNFRSF10D CADPS A2M ME1 ANKRD13B CDKN1A KCNN1 SYNDIG1L FGG ENDOD1 APBA2 ZMAT4 LDLRAD2 ERVH48-1 IFI6 CRB3 HPGD POU3F3 AP1M2 GDAP1 CCSAP SLC2A13 DTX1 OLFM1 LCP1 SERPINA4 EIF4E3 IGFBP3 RUNDC3A REEP2 DHRS9 APOA4 NXPH1 LRRC3B KRT20 PTPN14 BHLHE40 GNGT1 TMEM154 TMEM63C YBX2 DDN DOCK8 IL13RA2 ST14 ARID3C KCNC2 GSTT1 SLC10A3 SLC39A4 TMEM214 CRISPLD2 MMP10 KCNK6 PTH2R HOXC5 PITX1 MYOF SSTR2 FUT9 GLB1 PPP1R17 TCN1 PSRC1 FOXA1 KCNAB2 SYP GRIK1 MT1H NAT16 ACTA2 C19orf33 QSOX1 FGF10 KLF5 PERP MTTP HECW1 CD1D TTYH1 ACTL6B MCOLN3 DNMBP CNTN4 PBX3 LPAR6 ZIM2 LPAR1 ADAM23 SLC6A7 CAPN12 UNC5D ADM TENM4 NPC2 KCNK5 ADGRE2 ALDOB CHRDL2 SKAP2 ITPR3 TRAM1 ARHGEF5 TWIST1 OPRM1 OPCML TMEM170B FUT4 ARRDC3 REG4 MYO1A ILDR1 FOXP2 SPINK1 PAK3 CSMD2 SNCA SMARCA1 TMEFF2 LRFN2 PRSS16 LRRC19 HSH2D TMEM35A KCNB1 SPHKAP FCGRT AVPI1 CDK5R1 CACNG3 TRIM7 KRT15 B3GNT3 ERP27 SRGAP3 KCNS2 RHOU KCNN4 CHST8 NAMPT TMCO4 TLCD3A C7 TACSTD2 SCG3 LAMB3 ITGA3 MYT1L ADAMTS1 ABCG2 ETS1 GLB1L2 SORCS1 GRIP2 NCKAP5 CAMK2B KCNQ2 CRTAC1 GPR26 PKIA RBFOX3 GJA5 SKOR1 FSTL3 IL1RAPL1 ADCY8 ANXA4 SCN8A STBD1 HNF4G WT1 ADAMTSL1 RAP1GAP DPF1 TFF3 PIWIL4 G0S2 NME8 SI FOXN4 ADAM22 UBE2QL1 MEGF10 DACH1 SNAI2 CEBPA RPS6KL1 GDF15 CEBPD CACNA2D3 HOXC8 KLHDC8A AMER2 COL17A1 ITGBL1 SORBS2 ABCC3 IRF6 TRIP10 TFPI DUOX2 DISP3 PLXNB3 SLCO2A1 STOX1 PPP2R2C ELF4 MTMR11 FAM13C WWOX SYNPR DPP10 PRRG2 NLGN1 GALNT16 SLC35A2 OVOL1 CHD5 STMN3 NHERF1 FSD1 DCLK1 SSH3 RHOBTB1 IGSF21 SHISA8 AMH INA ST6GALNAC1 TLCD4 KRT18 HOXA11 RTP5 SCNN1A RFX4 EMX2 EXPH5 DUSP8 NR2E1 C2orf80 KIAA1217 ZCCHC12 NID2 CACNA1B RHCG GYG1 FOSB PAQR7 SYNM HMGCS2 TSPAN8 CEBPB HOXB4 LEF1 ZDHHC22 AHR SLC6A1 ESRP2 ADAMTS17 DLL1 LAD1 PLP2 CAMK4 CPLX2 SHC3 WNK2 PDZD4 ABLIM3 MSTN BLK TMEM45B DNAJC5G ARX IGFBPL1 RGS7BP MIA2 FRY FAM3B EPHA5 ACKR1 GRIK4 SLC2A3 BRINP2 RASD2 SALL1 ISLR2 ATP6V1G2 PLA2G12B TBX3 EMX1 UBD P2RY2 HOXA13 UGT1A1 DOC2B CLCN4 GATA2 C1QL4 CYBA HSPG2 TFAP2A SYT1 NECTIN4 TGM2 CADM3 P2RY6 CDX2 LMO1 ACSL5 LUM KLF7 UBA7 THNSL2 LRCH2 OTUD7A SNTB1 GPR139 CAMK1D PDLIM2 ATP1B1 STX1B ADRA1A C4orf50 ZIC3 PPP1R3B C3 MSMB TAFA5 SULT1B1 ARHGEF35 REN IRF4 PRKCB REDIC1 BMERB1 NMNAT2 LSR CYP2C9 PHF21B SLC40A1 MB21D2 PSD CDCA7L ANO9 COBL PTPN6 UNCX EMP3 CLCA1 TMC4 MMP9 SNPH GPRC5C MEGF11 B3GNT7 IFITM3 LCT NFKB1 FMOD NDRG1 RHEX RHBDL3 TNFRSF1A GRIN2B NFIB GAD1 IL32 PRKAR2B GPRC5A RAB39B SLC22A3 APOA1 KCNC1 BAMBI UGT1A7 CDH20 ADAMTSL4 RTN1 PCLO GPA33 KCNJ10 MAP1B DSC3 STEAP4 INAVA B3GNT8 TGFB1 PDGFA MT1G RIT2 BACE2 SLC9A2 GRAMD2A C2CD4A NR4A3 PLCH1 TFRC PDYN TRIM36 UGT1A8 SLC22A14 PHLPP1 ATP8B1 SYT6 CACNG4 PYGL MEST TMEM82 ITGA8 WFDC2 SPP1 TC2N CELF5 PARP9 CNTN2 SLC7A2 SLC52A3 EPHA8 EPSTI1 VAMP8 GRM1 CHRNA2 SRRM4 CFLAR KIF1A THBD APCDD1 IGF2 HAPLN1 DRC3 TMEM87B ASPN WNT2 LMAN2 SLC15A1 NRGN TEX15 RHOC

Column: 41398_2022_1898_MOESM3_ESM.xlsx-PsychENCODE_ASD_brain_DEGs-Note_this_table_is_from_Gandal_et_al_study_Science_2018_doi_10_1126_science_aat8127
Caption: ASD risk in humans, we generated hFOs from two normal hiPSC lines (U1M, male; U**2**)  Supplementary Table 2
Genes (1427): ZNF836 HMG20A PSME2 NMU CD63 TUBB2B RILPL2 RAB37 SFN SFMBT2 KCNC3 TENT4B MSI2 FNDC5 PITPNA DPYSL3 FGF2 NUDT2 DCUN1D2 PRICKLE1 ZNF223 TSLIG1 NXPH3 TRIM25 NME5 MAML2 SMIM14 SLC22A15 CMC2 TGIF1 ARHGEF28 RPS3 VPS36 TRIM27 AK4 RPN2 TIE1 MCRS1 EXOSC5 PDLIM5 DYNC1LI1 PRR4 SPAG5 GALNT6 NUFIP2 NCALD TBC1D14 LGALS3 IGSF21 STK17A KIFAP3 NUP133 MYO16 ORC2 GPD2 ADGRL1 PLAAT4 C2CD5 ATP2B2 NMI NOS2 ITFG1 H3C7 ERLIN1 C17orf75 BLVRA BRPF1 MOB3B C5AR1 SEC16B ITPK1 RAB13 SCAI CPLX1 GOT1 RAB38 POP7 SERTAD4 USP32 H2AC17 FKBP14 TPP2 RIGI ABHD3 RHPN2 SQOR NLRP1 WDR12 VPS4B MC4R NCR3LG1 RHOC TMEM176B FST RAB3GAP2 ADH5 CHIC1 LSR TKT SPATS2L OPTN IL36R CHAF1A UNC119 ADO NFKB2 TLN1 PML KCNS2 RNF114 DHX36 OAS3 SH3BGRL3 RPL36 SAMM50 BMP2K PALM3 STXBP5L ASB8 CERCAM DACT2 AMZ1 PRKCE SLC27A4 MDFI UQCRC1 DAGLA PGAM2 CYP26B1 CSTB MCL1 NET1 FTSJ1 FSTL4 IFI6 FGF12 CENPN CHST11 CAMTA1 DDX25 HSD11B1 H3C12 CDKN2C EFCC1 COX4I2 NRBP2 BBS7 CRKL SH2D7 SLC38A1 NSG1 MRPL1 RIMKLA UNC93B1 SLC25A36 PACSIN2 SLC36A1 PDP1 ATP6V1E1 RAB3IL1 INTU PLXNA2 PRKAR1A TESC SLA EMP3 THAP2 CALM2 RNASE1 TJP3 TRIM6 BLVRB HCN4 RHOBTB3 FAAH ZC3HAV1 SLC38A5 SCRT2 PNP PLOD1 ESAM CREM PEA15 DSC2 FH ANAPC7 TGFBR3 ERBB3 CMC4 PTPN13 SMIM43 ADCY1 ZFR ADAMTSL1 SLC25A12 ZNF385B ATP10B OXR1 PTPRD SCN1B TTLL7 PSMG3 FRG1 NADK2 PTBP3 SNX14 SLC25A15 CDKN1A ALG13 LHX2 CUEDC1 CCSAP CD99 CTH SCX PRKAB2 TNFRSF11B TENT5A NEDD4 PTCHD4 CADM1 FNDC3A ST13 MSN RREB1 MDH1 KCTD6 RPL6 PCP4 HYLS1 WDPCP PXDC1 DYNLT5 MPPED2 FHOD1 PDE4DIP SOX4 SLC45A1 SPRY1 RPL28 APOE P4HA1 NDUFA12 SLC7A6OS YIPF6 NTN4 LPCAT4 GABRA5 COL9A3 CCDC184 SOX6 SGK2 TMTC4 MAP3K19 EIF4E CASP4 TEP1 ATP6V1C1 RELA ALOX12B EHD4 HSPB1 KDM1B CYB5R4 RILP MAPK15 RPS27L ATG2B FAM234B ABCA1 TRIM4 GDPD1 CXXC4 PEPD YAP1 POR IFI16 HACL1 HDAC1 ICA1 POLR3E CSRNP3 SNAP25 HMGN1 LNP1 IFNA21 TOR1AIP2 CLCN4 FMN1 FANCC PKNOX2 CDCP1 SLC4A8 KIF17 TTYH2 TF DGKI TNFRSF12A KCNAB1 CBFB SLC44A3 ERBB2 FAM133A NTN1 ZFYVE16 RNF157 RAP2B ARHGEF5 SEC61A1 KLHDC3 KDM2B TIMP2 FERMT3 SPAG6 KCNS1 CACNG2 ARFGEF2 AKNA RAB31 NIF3L1 PRKACB CORO2A ACY3 EMP1 FCHO1 MESD PLA2G15 ARHGAP5 AHNAK CACNB1 NT5M ADORA1 DCTN6 NR2C1 ISCA1 AKAP13 CDHR3 USP18 PNRC2 CLMP PRRG1 SMIM30 PBXIP1 LONRF3 IGDCC4 RPGRIP1L TINCR RAB11A IRF9 PIGU SP110 SDCBP BTG1 SMARCA1 GPRIN3 BACE2 MCOLN1 USP16 PLD6 ARL6 FKBP10 KALRN CDON ABHD2 CFAP53 EIF5A2 RASSF8 WWTR1 CD44 GNG3 PALLD TUBG2 PDGFC NBEA TMEM176A ATR GNB5 LUZP2 ZCCHC18 RAVER2 ZNF365 NSMCE3 RAB8B PLAUR GCH1 DPP10 RNMT AGBL3 SLC25A3 LRTM2 EDA RAMP1 ROM1 COX7A1 PPP1R14C GLS2 POU6F1 PTH2R ARF5 GABRB2 GOLM1 MYCL SERINC3 RBM12B STON2 PKNOX1 KRT222 HELZ2 PLEKHB2 PPP3CB NOVA1 DIAPH2 CDC40 TMX4 HSPD1 BRSK1 NFIL3 CTBP2 TMEM263 ESRRG STK17B CARNS1 APPBP2 LGI3 TNNT2 MDFIC CRADD H2AC11 SAE1 PPIA HLA-B TMED5 NGEF SLC8B1 STIP1 PCDH15 C6orf118 PLSCR1 GRIN2A GPR158 SLC25A43 FARSA LRP10 NEFL PID1 NEK6 FYN FAM216A UBLCP1 NFE2L2 DDIT4L GAD2 CTPS1 ACAA2 ZNF33A TRMT9B GNAI3 GNA13 MON2 ARHGEF40 SCN1A NDRG3 IGFBP2 WDR54 S100A10 TM7SF2 DDAH2 AGPAT2 TGFB2 SOAT1 GGCX EIF3K PARP10 TOP1 SCN2A PRDX1 TRIM52 CD34 SCRIB CUTA TRPS1 ZFP14 MTMR2 UCHL5 GJC2 PLOD2 H3C2 OTUB1 CLU SBK1 KCNH8 EPS8 SEZ6L2 CHRNB3 INIP COPS7A DIRAS1 LPIN1 EXTL2 SPIN3 PABPC4 ATP6V0E1 NECTIN2 CSF1 C1S HSPA12B ASH2L SCYL2 AGTRAP MCOLN3 ANKHD1-EIF4EBP3 ELOVL1 RELL2 DHX57 TNFRSF10B PELI2 MPZL1 TMEM63A CHD3 CACNB4 AKAP12 SCHIP1 SYCP2 AFF1 NEMP2 VWC2 SWAP70 PSMA4 ATG4D MOB3C EIF2AK2 ITFG2 C4B LIMK2 C4A TSNAX SMAD3 DERL1 UNC5A FANCM CACNG7 ZMYM1 SDC1 IFT52 ARHGAP36 FSTL3 DCAF8 CBL FRYL TOPBP1 METAP1 MGARP TMC1 NUP93 MPV17L SAMD12 OPN3 FBLN7 NEUROD6 LIMS1 GLMN DLK2 CFLAR ATP6V1A NXNL2 PLEKHO2 FAM161A ARHGAP42 SH3TC2 SHROOM1 LDB3 VAMP1 GSDMD BAG3 CPNE3 FZD1 CELSR2 NRSN2 GPR176 ZNF804B PARVG AASDHPPT TAF7L DPP9 PRKAR2B ANK3 RIT1 APOBEC3F LRRC8B ARHGAP44 LRP8 RPS10 FAM81A GPR137B RIOK1 GABRD TRIM5 LACTB ABHD12 H3-7 MAG GABRE NREP FABP5 LEPROTL1 U2AF2 SLC15A3 RTKN2 SPART TMEM121B PPIP5K2 ELAPOR2 ZNF711 ADRA1D RUBCNL DNAJA4 MIGA1 ALDH4A1 ARHGEF9 UBE2QL1 LMBRD1 ZBED5 TOX3 C2CD2L CFL2 KRABD3 BCL11A LANCL1 PFDN1 TMEM255A TMED9 PLEKHG2 SLC25A4 COL4A5 AKR1C3 ITGB3 HMCN1 PIK3CB ANTXR2 TRIM56 FUT8 BAZ1A MAP9 ACSS3 SLC35H1 ITIH5 NDUFS1 PPP1R3B CD83 INAVA CCDC178 GNA12 FBXO8 FAH RABEPK MORC4 HAP1 CILP2 DHRS3 CAMK2G SMO ATRN PIP5K1A FERMT2 SAFB2 PLSCR4 SAMD13 GTF3C6 NOSTRIN NUDT11 CXCL5 PIGK IRF7 ING1 EML1 IPCEF1 RHBDL3 INTS14 PYCR1 UQCRH IKBIP C1R TMEM41A EID2 PSMA5 ANAPC5 ISG15 PRRT3 RIC8A EDN3 RAB4B CHMP3 ZNF25 GPR6 TMCO4 CPSF3 SAP30L POLR2J2 RAB39A BRAF PNMA5 GPR12 TIPE3 CCDC136 STAT3 RAMAC SPTLC3 PSMD7 PAQR4 PDYN PRDM2 TMEM125 MAP6D1 DDR2 LARP6 ATP5F1A SLC6A6 DPP8 PSME3IP1 PDIK1L ARHGEF6 HGF HENMT1 SESN2 PXN LSM6 MAS1 KCNK7 STN1 CTSZ SMARCD3 TMEM167B ALDH9A1 SYNPO2 ACTR3C NRN1 RGPD3 FAF1 LRCH2 FAM221A AIRE LRRC61 OPA1 LGR5 UBE3A PTBP1 WDR6 ARIH2 YKT6 MBTPS2 XPO1 SYT17 HSPB8 IRAK2 GNG12 TOR1A ABCG2 MATN2 PCSK5 PRKCB KIFC1 MAPK9 FTH1 BTN3A3 PPME1 PTPDC1 HECW1 H2BC18 TAS2R39 DDHD2 VSNL1 DNAI4 MYSM1 PNMA8B DHX34 HSFY1 ABCA10 ANKS1B ENO1 PCSK2 TRIP13 EMILIN3 BTN3A1 EGFL7 DNAJC18 SLC41A1 UGT8 SV2B SPTSSB COL25A1 PTPN5 SLC1A4 ARRDC3 NSMCE2 PLCB1 TUBA4A SLC38A11 FAM167B UBE2N INPP5F SLCO2A1 EFNA5 RGS4 FBXO9 DTX2 FAAP20 HLTF SCRT1 DNM1L IL17REL RPH3A HARBI1 IL33 C1QL1 CARS2 DLGAP1 RASGRF1 BCCIP ENO2 VASP HAPLN4 TMEM100 NAP1L3 NECAB1 RCAN2 TADA1 ATG16L1 NUAK1 RDH10 CNOT6 ANK1 SARS2 PTCHD1 MGST1 C3orf80 MAP7D3 NAPG TCEAL9 TTC23L SBF2 OCIAD1 HPF1 PHF11 TYW5 PMP2 PLXDC1 TXNDC16 ARK2C ANO6 ADAM22 KCNK13 DEPTOR RPS19 CYRIB HMOX1 PEBP1 ANKRD6 TWF2 ZBTB8B ARMCX5 CLCN3 TXLNA MFN1 PARP12 ZNF217 ATP2B1 DNALI1 PLB1 MRPS9 PSMB2 TARBP1 ZNF468 PPP1R18 GADD45G FARSB ST8SIA5 ARHGAP28 FOXJ1 PARP14 STX2 SPTY2D1 TPD52L2 SLC2A12 PDHB KLHL1 SAMD4A SMAD1 HMG20B PSMD12 CA8 ATL1 CAPS2 EXTL1 GPCPD1 TYSND1 GLDC STK32A UNG MAPKAPK3 DTD1 SV2A ANXA2 KCNB2 UBA3 VSTM5 SMG6 NAP1L2 HIVEP2 LDAF1 KLF9 SCN8A SGIP1 HHIPL1 NIBAN1 GFPT2 KCNE4 CHORDC1 BNIP2 ATP5F1B PLTP STX3 CFAP36 NDRG4 NIPAL2 SBNO2 CHML ACLY SLC35B4 AKAP6 CTSC PCMT1 SERPING1 KCNJ11 CCDC18 ITM2A EVC2 TATDN2 ATRNL1 SHD RPL18 PCLAF MAPKAPK2 RHOBTB1 TOR1B GBP1 AK3 VDAC2 COG5 FGD4 SOX2 TMOD3 VPS33A PTPRZ1 USP33 NDUFAF6 CHPT1 TNFSF13B TNFRSF10D HSFY2 FAM217B IDH3A CLDN11 S100A16 DYRK3 ELMOD2 BPNT2 PHF21B ZNF516 TACR3 RAB29 ZBTB10 TPP1 NTHL1 GLIS3 MYH7B TMEM38A PTK2B CFAP92 SQSTM1 KLHDC8B FAM107A PLEKHH1 SLC24A2 ABCC12 KCNA1 MOB1A KCNAB3 ITPRIPL2 AQP3 NECAP2 PIDD1 CD46 ADCYAP1R1 PVALB SPPL2B METTL9 APOL6 ABCB9 MID1 SEC23A GTF2A1L TXNRD1 SUCLA2 KBTBD3 EIF4EBP1 COL21A1 WDR70 TIMP1 PANX2 GALM VPS37D PLCD1 BST2 MYG1 PREB CABP1 SYT12 RIPOR2 ABHD16B KBTBD4 LTBR WDR35 USP46 GLCE CCNG1 TUBG1 PIK3R1 COPS3 DTX3L DIRAS2 PDLIM3 PDE10A PTTG1IP VGLL4 HERC2 UVRAG ANXA6 CHADL MOV10 MANSC1 UBL7 ASB13 IFIH1 CNN3 RHOBTB2 PLEKHA4 HHIP NDUFAF5 LIPE PIGX ZFAND6 METRNL PIR SEMA7A AFF4 FAM131A CA12 GNB1 RMND5B IQCC PHYHIPL GALNT10 ABCB1 NAE1 C16orf89 TBC1D7 ACTR1B TRPC3 MAOB NLK WSCD1 FAM131B KCNS3 PPP2R5A ZBBX PLCB3 IRGQ LRRC8D MTMR11 ST8SIA1 GRID2 PRR18 GLUD1 PCOLCE2 HCN1 MR1 EPS15 GPIHBP1 TIGD3 MCAM H2AC4 AIDA LZTS1 CD180 ZSCAN18 TMEM47 SHC1 ROBO4 TIMM17A MDK GPLD1 MAPK3 DDX1 RPS11 ZNF487 TLE1 UPF1 FNDC10 CRTAC1 INPP5J PLP1 NIPA2 TEX47 SORT1 SPR MYDGF STRBP GALNT12 TCEA3 SEMA4C PPBP CCBE1 ANAPC1 GPR61 RRAGD APBB1 CHGA SLC3A2 SCAMP5 ZIC3 PPP1R14B CHI3L2 RFTN1 PELI3 LGR4 SECISBP2 MAP2K3 CLIC1 NT5DC1 PPP3CA MMP14 KLF5 FAM228A CD81 NABP1 ERLEC1 SLC6A7 LMTK1 SLC10A4 SLC26A11 LAMB1 MAP2K7 PJA2 FIBP FDPS LAP3 CCDC25 MMD PRRX1 EBNA1BP2 TMEM169 IL6ST HERC5 ATP5MC1 MORN1 ALDH18A1 OPHN1 HEBP2 CPLX2 MRPL2 RALGAPA1 CLPX DEGS2 NECTIN1 LZTR1 NEGR1 UPP1 LYNX1 RHOD C17orf67 LTN1 ZNF706 AFG3L2 SYT13 CD59 DRGX STRADA TMEM179 GARNL3 DSE MAPK1 ABLIM2 NR2E1 FARP1 DEPDC5 NARS1 RRN3 IQSEC3 FAM78B ZDHHC17 HEATR5B INKA2 RTN4 EPHX1 GABRB3 ZFP36L1 TRIM21 TG SLC29A1 CAND1 APOC1 SLC25A40 N4BP3 CACHD1 RRAGA ACYP2 P3H2 FLNA SCAMP1 PARD6G DCTN2 INA SDIM1 MOB1B NQO1 NBPF10 WBP1L ZCCHC2 GMPS PCSK1 GABRA1 EYA2 RGS7 UBTD1 TESPA1 SPRYD7 TMEM63B ARHGAP6 PLLP CYP2S1 H1-2 ABHD18 CRH CDK14 SERP1 CADPS WDR75 KPNA3 CCNK FGFR1 KRT33B DCLK1 PIK3C3 PCDH20 WDR1 PARP9 ATP1B1 ANAPC15 PEX5L COLGALT1 PFN2 CAMK4 DOP1B SOD2 ACSF2 VIM DNPEP SDC2 LRRTM3 TNIP2 PTTG1 KCNQ5 LTBP1 SLC12A2 ZNF48 DENND2B PRSS12 CD99L2 GFRA2 UBE2L6 GSK3B NINJ2 WEE1 SYT3 C3orf18 PPARGC1A PARD3 PLCE1 CYB5R2 UGDH SRGAP1 SLC8A1 STAC2 VDAC3 LYRM4 LHFPL1 BTF3L4 CD58 LMAN1 NUPR1 TRIM37 SCN9A MCF2 PCBD1 NRXN3 ARHGAP18 MTMR3 ENPP6 SETD4 CDK12 ASAP3 ATP2B4 BIRC3 TAP1 FYCO1 BECN1 SLC2A4 CACNA2D3 TNFRSF1A FTL SYT2 NDUFV2 HTR3B RCOR3 GPR85 CYFIP1 DZIP1L KLHDC2 NFATC1 MTFMT PREP ENY2 FNDC3B CTXN3 TMEM26 R3HDM2 TBL1X P4HA2 NABP2 ABHD4 SLC2A4RG ACOX2 PSMB8 MAP3K20 SAT1 FBXW7 ELK1 ITGAV PGAP1 ARHGEF26 FGF14 ENAH CTTNBP2 TRIM14 TADA2A TCEA1 CIDEA ANKS6 CADPS2 CLEC2L PSD4 TNIP1 LPP GOLGA3 SKIC3 LIMD1 IL4I1 CACNA2D2 SMG1 FIS1 SERPINE1 HR STX1B EMILIN1 BMERB1 ADAM23 SHLD1 ALPK1 KATNB1 GPR37 RBFOX1 ABTB1 FBXO25 RAB20 ABCG4 CYP11A1 EZR ENPP2 GREM2 SLC25A39 SACK1G KCNA2 NAA40 RAP1B FEZ1 BBOF1 PEG10 KCNB1 HS3ST5 BCAR3 GEM ME1 SLC7A11 DLAT FNBP1L VPS11 PLEKHG3 YEATS4 EPHB6 TMEM204 RP2 ATP1A1 CD40 SLC35G1 GABRQ SAMD9L STAT4 PRKAR1B CLASP2 NTSR2 DNASE2 ADCK1 SGSH SEC14L5 PARD6A DDX60L IGFBP5
